Paper: PMC9561321 (part 2 of 2)
Source: Rummagene, which extracts columns of genes from supplementary tables. Genes are given as human symbols even where the study used another organism, and not in the table's order.

Column: 432_2022_4285_MOESM4_ESM.xlsx-Sheet1-Table_S4_1482_overexpressed_genes_that_likely_encode_tumor-associated_antigens
Caption: Supplementary file4 (XLSX 144 KB)
Genes (1321): AATF, ABCB6, ABHD12, ACBD6, ACLY, ACP5, ACP6, ACSL4, ACSM1, ACTN4, ADAM15, ADCK2, ADIPOR1, ADISSP, ADM2, ADSL, AFP, AGBL5, AGPAT1, AIDA, AIMP2, AKIP1, AKR1B10, AKR1C1, AKR1C2, AKR1C3, ALDH1A1, ALDH3A1, ALDOA, ALG1, ALG3, ALG8, ALKBH2, ALMS1, ALYREF, ANAPC11, ANKRD29, ANKRD39, ANLN, ANO10, ANXA11, ANXA13, ANXA2, AP1M2, AP1S1, AP3B1, APIP, APLN, APOA2, APOBEC3B, APOC2, APOE, APOLD1, ARF1, ARF3, ARHGEF39, ARL2, ARPC1A, ARPC1B, ARPC3, ARPC5, ARRDC2, ARSL, ARV1, ASF1B, ASPH, ASPM, ATAD2, ATIC, ATOX1, ATP1A1, ATP1B1, ATP1B3, ATP5F1E, ATP5MC1, ATP5MC2, ATP5MF, ATP5MF-PTCD1, ATP5MG, ATP5PD, ATP6AP1, ATP6V0B, ATP6V0E1, ATP6V1C1, ATP6V1D, ATP6V1E1, ATP6V1F, ATP6V1H, ATRAID, ATRN, AURKA, AURKB, B3GNT3, B3GNT5, B9D1, BACC1, BAG6, BAMBI, BANF1, BAX, BBLN, BCAM, BCAP31, BCAS4, BCL2L12, BEX2, BEX3, BICDL1, BIRC5, BLOC1S1, BLVRA, BOLA1, BOLA2, BOLA2B, BOLA3, BOP1, BPGM, BPNT1, BRIX1, BRMS1, BROX, BSG, BTF3, BTG3, BUB1, BUB1B, BUD23, BUD31, BYSL, BZW2, C11orf98, C12orf75, C15orf40, C17orf58, C19orf53, C1QA, C1QTNF5, C1orf198, C1orf35, C1orf54, C6orf47, C6orf89, C8orf33, C8orf76, CACYBP, CADM1, CALM3, CALR, CANT1, CANX, CAP2, CAPG, CAPN2, CAPNS1, CAPRIN1, CASK, CAV1, CBR1, CBX1, CBX8, CCDC107, CCDC167, CCDC28B, CCDC34, CCDC80, CCDC86, CCHCR1, CCL15, CCL18, CCL20, CCNA2, CCNB1, CCNB2, CCNE1, CCT3, CCT4, CCT5, CCT6A, CCT7, CD151, CD163L1, CD24, CD248, CD2BP2, CD320, CD34, CD36, CD3D, CD63, CD74, CDC123, CDC20, CDC25C, CDC45, CDC6, CDCA3, CDCA5, CDCA8, CDH13, CDK1, CDK4, CDK5, CDKN2A, CDKN2B, CDKN2C, CDKN3, CDT1, CENPA, CENPF, CENPH, CENPK, CENPL, CENPM, CENPN, CENPU, CENPW, CEP131, CETN2, CFL1, CGREF1, CHAF1A, CHCHD3, CHCHD6, CHEK1, CHLSN, CHMP2A, CHMP4B, CKAP2, CKAP4, CKB, CKLF, CKS1B, CKS2, CLDN15, CLDN7, CLEC14A, CLGN, CLIC1, CLN3, CLN6, CLTA, CMSS1, CMTM7, CNIH4, CNPY2, COA3, COA6, COCH, COL15A1, COL1A1, COL1A2, COL4A1, COL4A2, COMMD4, COMMD5, COP1, COPA, COPG2, COPS6, COPS9, COPZ1, CORO1B, COX20, COX4I2, COX6A1, COX6B1, COX6C, COX7A2, COX7B, COX7C, COX8A, COXFA4, COXFA4L2, COXFA4L3, CPD, CPE, CPQ, CPSF3, CPVL, CRIP1, CRNKL1, CRTAP, CRYBG2, CSE1L, CSNK2B, CSTB, CSTF2, CTHRC1, CTNNA1, CTNNBL1, CTSA, CTSC, CTSD, CTSH, CTSS, CUEDC1, CUTA, CXCL10, CXCL9, CYB5R1, CYC1, CYP7A1, CYRIB, CYSTM1, CYTH2, DAD1, DAP3, DAPK2, DARS2, DAXX, DBN1, DBNDD1, DBNDD2, DBP, DCAF13, DCDC2, DCK, DCTN2, DCTPP1, DDAH2, DDOST, DDX41, DEPTOR, DERL1, DHFR, DHRS7, DHX9, DIPK2B, DLGAP5, DLL4, DNAJB11, DNASE2, DNPH1, DOLK, DPCD, DPM3, DPP3, DPP4, DPY30, DRAP1, DRG1, DSN1, DTD1, DTL, DTNA, DTNBP1, DTYMK, DUSP23, DUSP9, DYNC1H1, DYNLL1, DYNLRB1, E2F1, ECSCR, ECT2, EEF1A2, EEF1D, EEF1G, EFCAB11, EFNA4, EFTUD2, EHD4, EHMT2, EIF2D, EIF3CL, EIF3D, EIF3E, EIF3H, EIF3K, EIF3M, EIF6, ELOB, ELOC, ELOVL1, ELOVL2, EMC2, EMC3, EMC4, EMCN, EMP1, ENAH, ENPP2, ENSA, ENTREP3, ENY2, EPHX1, EPRS1, EPS8L3, ERGIC3, ERICH5, ESM1, ETV4, EXO1, EXOC4, EXOSC4, EXOSC5, EZH2, F5, FABP4, FABP5, FAM111B, FAM20B, FAM222A, FAM241B, FAM3B, FAM50A, FANCD2, FANCI, FASN, FAT1, FAU, FBL, FBLN1, FBLN7, FBXO32, FDPS, FEN1, FHIT, FIBP, FKBP11, FKBP1A, FKBP9, FKBPL, FLAD1, FLVCR1, FLYWCH2, FN3K, FOLR2, FOXM1, FOXRED2, FST, FTH1, FTL, FUCA2, FXYD5, G6PD, GABRD, GBA1, GBP2, GDF15, GEMIN6, GET3, GGCT, GGH, GGPS1, GGTA1, GINS1, GINS2, GJA1, GJA5, GLA, GLB1, GLMP, GLUL, GM2A, GMNN, GMPS, GNAZ, GNPAT, GNS, GOLM1, GOLPH3L, GPAA1, GPANK1, GPATCH4, GPC3, GPKOW, GPNMB, GPSM1, GRAMD1A, GRK6, GRN, GSN, GSTA4, GTF2A2, GTF2IRD1, H1-0, H1-2, H2AC19, H2AJ, H2AX, H2AZ1, H2AZ2, H2BC12, H2BC12L, H3-3A, H4C14, HACD3, HAUS1, HAUS4, HAX1, HCFC1R1, HCST, HDAC11, HDGFL2, HELLS, HEXA, HEXB, HFE, HGH1, HIGD1B, HIGD2A, HJURP, HKDC1, HLA-A, HLA-B, HLA-C, HLA-DMA, HLA-DMB, HLA-DPA1, HLA-DPB1, HLA-DQA1, HLA-DQA2, HLA-DQB1, HLA-DRA, HLA-DRB1, HLA-DRB5, HLA-F, HM13, HMGA1, HMGB2, HMGN1, HMGN2, HMGN4, HMMR, HNRNPA1, HNRNPA1L3, HNRNPA3, HOMER3, HRAS, HRCT1, HSP90AB1, HSPA4, HSPB1, HSPG2, HTATIP2, HTATSF1, ICAM2, IFI27, IFI27L1, IFI27L2, IFI30, IFI35, IFI6, IFT25, IFT52, IGBP1, IGF2BP2, IGSF8, IK, IL32, IL3RA, ILF2, IMMP2L, IMPDH2, INAVA, INHBB, IQGAP3, IRAK1, IRF6, ISG15, ISG20, ITGA6, ITGB1BP1, ITGB3BP, ITGB4, ITIH2, ITPKA, JCAD, JMJD4, JPT1, KCTD17, KDELR3, KIF20A, KIF23, KIF2C, KIF4A, KIFAP3, KIFC1, KLHDC3, KNL1, KNSTRN, KPNA2, KRT23, KRTCAP2, LAGE3, LAMA3, LAMA4, LAMC1, LAMP2, LAMTOR2, LAMTOR4, LAPTM4B, LAPTM5, LASP1, LCMT1, LCN2, LEF1, LGALS3, LGALS3BP, LGALS4, LGALS9, LIG1, LMAN2, LMCD1, LMNA, LMNB1, LOXL2, LOXL4, LRP11, LRPAP1, LRRC1, LSM2, LSM4, LSM7, LSM8, LTAP1, LTB, LY96, LYPD1, LYPLAL1, LYRM4, LYZ, MAB21L4, MACROH2A1, MAD2L1, MAF1, MAGED1, MAGED2, MAGOHB, MAN2B1, MANBAL, MANEAL, MAP1S, MAP2, MAPK3, MAPRE1, MARCKS, MARCKSL1, MAZ, MCAM, MCM2, MCM3, MCM4, MCM5, MCM6, MCM7, MCRIP1, MDK, MEA1, MELK, MESP1, METTL13, METTL27, METTL5, MGP, MIF4GD, MIS18A, MKI67, MKKS, MMP11, MMP14, MMP9, MND1, MORN2, MPC2, MPZL1, MRPL13, MRPL14, MRPL15, MRPL17, MRPL21, MRPL24, MRPL47, MRPL55, MRPL9, MRPS16, MRPS17, MRPS21, MRPS23, MSH2, MTHFD1L, MTX1, MUC13, MYBL2, MYL12B, MYL6, MYL6B, NAA20, NABP2, NACA, NAP1L1, NAXE, NCAPG, NCAPG2, NCAPH, NCAPH2, NCOR2, NCSTN, NDC80, NDRG3, NDUFA1, NDUFA12, NDUFA13, NDUFA2, NDUFA7, NDUFA8, NDUFAF2, NDUFAF8, NDUFB6, NDUFB9, NDUFC2, NDUFS4, NDUFS6, NDUFS8, NECAB3, NEDD4L, NEDD8, NEK2, NELFE, NENF, NES, NEU1, NFKBIE, NFKBIL1, NHP2, NHSL3, NIPAL2, NMB, NME1, NME1-NME2, NME2, NOL7, NOMO1, NOMO2, NOPCHAP1, NOTCH3, NPC2, NPM1, NPM3, NQO1, NR2C2AP, NREP, NRM, NSA2, NSL1, NSMCE1, NSMCE2, NSUN5, NT5DC2, NTAQ1, NTPCR, NUDCD2, NUDT1, NUDT14, NUDT2, NUF2, NUP37, NUSAP1, NUTF2, OIP5, OLA1, OLFM2, OLFML2A, OLFML2B, OPTN, OR2I1, ORMDL2, OSGIN1, OST4, P3H4, P4HA2, PA2G4, PABPC1, PAFAH1B3, PAPSS1, PAQR4, PARP1, PARPBP, PARVB, PBK, PBXIP1, PCLAF, PCNA, PDAP1, PDCD2L, PDCD5, PDCL3, PDE6D, PDGFA, PDGFB, PDGFRB, PDIA3, PDIA6, PDZD11, PDZK1IP1, PEA15, PECAM1, PEG10, PES1, PET100, PEX11B, PFDN2, PFDN4, PFDN6, PHB1, PHF19, PHLDA2, PHLDA3, PHPT1, PIGC, PIGT, PIGU, PIGY, PIK3IP1, PIK3R2, PIR, PKM, PKMYT1, PKN1, PLA2G4C, PLAU, PLK1, PLOD1, PLOD3, PLP2, PLVAP, PLXND1, PMF1, PMVK, PNMA6A, POC1A, PODXL, POLA2, POLD1, POLR1H, POLR2G, POLR2J2, POLR2K, POLR2L, POLR3C, PPDPF, PPIA, PPIB, PPIC, PPIH, PPM1G, PPP1R11, PPP2R1A, PPT1, PRAP1, PRC1, PRCC, PRDX5, PRIM1, PRIM2, PRKCSH, PRKDC, PRMT2IP, PRPF6, PRR11, PSEN2, PSENEN, PSMA6, PSMB10, PSMB3, PSMB4, PSMB5, PSMB9, PSMC3, PSMC4, PSMD10, PSMD14, PSMD2, PSMD4, PSME1, PSME2, PSMG3, PSPH, PTGES3, PTGFRN, PTK2, PTMA, PTP4A3, PTRH2, PTTG1, PUF60, PXMP4, PYCARD, PYCR1, PYCR2, PYGB, PYGO2, RAB11FIP4, RAB4A, RABIF, RAC1, RAC3, RACGAP1, RACK1, RAD21, RAD51, RAD51AP1, RAD51C, RALY, RAMAC, RAMACL, RAMP1, RAMP2, RAN, RAP2A, RASSF3, RBBP4, RBIS, RBM3, RBM34, RBM42, RBM8A, RBP7, RECQL4, RELB, RFC3, RFC4, RFX5, RFXANK, RGCC, RGS10, RGS5, RHNO1, RHOA, RHOC, RIPK2, RMI2, RNASE1, RNASEH2A, RNASET2, RNF157, RNF181, RNF187, ROBO1, ROMO1, RPL12, RPL14, RPL15, RPL19, RPL22L1, RPL23, RPL23A, RPL24, RPL26L1, RPL27, RPL27A, RPL28, RPL29, RPL30, RPL31, RPL32, RPL35A, RPL36, RPL36A, RPL37, RPL37A, RPL38, RPL39, RPL39L, RPL4, RPL41, RPL5, RPL6, RPL7, RPL8, RPLP0, RPLP1, RPLP2, RPN1, RPN2, RPP21, RPP40, RPS10, RPS11, RPS13, RPS14, RPS16, RPS18, RPS19, RPS20, RPS21, RPS23, RPS24, RPS27, RPS4X, RPS6, RPS7, RPSA, RRAGD, RRM1, RRM2, RRP15, RRP9, RRS1, RTL8A, RTN2, RTP4, RTRAF, RUSC1, RUVBL1, RUVBL2, S100A10, S100A11, S100A13, S100A4, S100A6, S100P, SAC3D1, SACK1D, SACK1H, SAE1, SAMD1, SAMM50, SCAMP3, SCAMP5, SCARA3, SCD, SCNM1, SCPEP1, SDC2, SEC11C, SEC61G, SECTM1, SELENOM, SEMA3F, SEMA3G, SERF1B, SERPINB1, SERPIND1, SERPINH1, SERPINI1, SEZ6L2, SF3B4, SFN, SH3BGRL3, SHARPIN, SHC1, SHISA4, SKA1, SKA2, SKA3, SLAMF8, SLC12A5, SLC25A39, SLC25A6, SLC29A1, SLC35B2, SLC35F6, SLC38A6, SLC39A1, SLC39A3, SLC39A7, SLC41A3, SLC43A2, SLC44A3, SLC50A1, SLC51B, SLC52A2, SLC61A1, SLC6A8, SLC9D1, SMARCA4, SMARCE1, SMIM11, SMIM29, SMO, SMOX, SMS, SMYD2, SMYD3, SNAPIN, SNCG, SND1, SNF8, SNRPB, SNRPB2, SNRPC, SNRPD1, SNRPD2, SNRPD3, SNRPE, SNRPF, SNU13, SNX15, SNX8, SORT1, SOWAHA, SOX12, SOX18, SOX4, SOX9, SPA17, SPAG4, SPARC, SPARCL1, SPATC1L, SPATS2, SPC24, SPC25, SPCS1, SPINK1, SPNS1, SPON2, SPP1, SPSB2, SPTSSA, SQLE, SQSTM1, SRC, SRD5A3, SRP14, SRP9, SRXN1, SSR1, SSR2, SSR3, ST14, STAP2, STAT1, STC1, STIP1, STK39, STMN1, STT3A, STXBP6, STYXL1, SUB1, SUCO, SULT1C2, SUMO2, SUPT4H1, SUSD4, SWAP70, SYNGR1, SYNGR2, TACC3, TAF9, TAGLN2, TALDO1, TAP1, TAP2, TARBP1, TATDN1, TATDN3, TAX1BP1, TAX1BP3, TBC1D16, TBC1D7, TBCB, TBCC, TBCE, TCEAL9, TCF19, TDRKH, TEAD2, TEDC2, TESC, TEX264, TFPT, TGFBI, TGM3, THBS4, THEM6, THOC3, THOC7, THY1, TIMM10, TIMM17B, TIMM9, TIPRL, TK1, TKT, TLCD1, TM4SF1, TM4SF4, TM4SF5, TM7SF2, TMCO1, TMED3, TMED9, TMEM101, TMEM106C, TMEM132A, TMEM147, TMEM14A, TMEM14B, TMEM14C, TMEM150B, TMEM164, TMEM183A, TMEM209, TMEM258, TMEM38B, TMEM45B, TMEM50A, TMEM9, TMEM97, TMEM98, TMSB10, TNFRSF12A, TNFRSF21, TNFRSF4, TOMM20, TOMM22, TOMM40, TOMM6, TOMM7, TOP2A, TOR3A, TP53BP2, TP53I3, TPGS2, TPM3, TPP1, TPPP3, TPR, TPX2, TRAF2, TRAIP, TRAPPC2B, TRAPPC2L, TREM2, TRIM16, TRIM28, TRIM31, TRIP13, TRMT112, TRNP1, TROAP, TSEN15, TSNAX, TSPAN15, TSPAN4, TSPAN8, TSTD1, TTC39A, TTC9, TUBA1A, TUBA1B, TUBA1C, TUBB, TUBB2A, TUBG1, TWF2, TXN, TXNDC12, TXNRD1, TYMS, TZMP1, UBA52, UBALD2, UBD, UBE2A, UBE2C, UBE2M, UBE2Q1, UBE2Q2, UBE2S, UBE2T, UBL5, UBL7, UBXN1, UCHL5, UCK2, UCP2, UFC1, UFD1, UGGT1, UGT1A10, UGT1A6, UGT2B11, UHRF1, UQCC2, UQCC5, UQCC6, UQCR10, UQCRB, UQCRH, UTP14A, UXS1, VAMP5, VARS1, VAT1, VBP1, VIL1, VIM, VIRMA, VPS28, VPS33A, VPS72, VRK1, VWF, WASHC5, WDR76, XRCC1, XRCC6, XTBD1, YBEY, YIF1B, YIPF3, YWHAZ, ZCCHC10, ZCRB1, ZIC2, ZMAT2, ZMAT5, ZNF28, ZNF544, ZNF581, ZNF585A, ZNF687, ZNF706, ZNF775, ZP3, ZWINT

Column: 432_2022_4285_MOESM7_ESM.xlsx-Sheet1-Table_S7_The_highly_related_genes_in_the_eight_modules
Caption: Supplementary file7 (XLSX 146 KB)
Genes (2275): A2M, ABCB1, ABCB4, ABCB9, ABCC4, ABCF1, ABL1, ABTB3, ACAP1, ACHE, ACKR1, ACKR2, ACKR3, ACKR4, ACO1, ACP5, ACSL1, ACTA1, ACTG1, ACVR1B, ACVR1C, ACVR2A, ACVR2B, ACVRL1, ADA, ADA2, ADAM28, ADAMDEC1, ADAMTS3, ADAR, ADCYAP1R1, ADGRE1, ADGRE2, ADGRE3, ADGRG3, ADIPOQ, ADIPOR1, ADIPOR2, ADM, ADM2, ADORA3, ADRB1, ADRB2, ADRM1, AEN, AFF3, AGER, AGRP, AGT, AGTR1, AGTR2, AGTRAP, AHNAK, AHR, AICDA, AIF1, AIM2, AIMP1, AIRE, AKT1, AKT2, AKT3, ALAS1, ALB, ALOX15, ALOX5, ALPK1, AMBN, AMELX, AMH, AMHR2, AMPD1, ANGPT1, ANGPT4, ANGPTL1, ANGPTL2, ANGPTL3, ANGPTL4, ANGPTL5, ANGPTL6, ANGPTL7, ANKRD55, ANLN, ANPEP, ANXA6, AOAH, AP3B1, APBB1IP, APLN, APLNR, APOBEC3A, APOBEC3C, APOBEC3F, APOBEC3G, APOBEC3H, APOD, APOH, APOL1, APOL3, APOL6, APOM, APP, AQP9, AR, ARAF, AREG, ARG1, ARG2, ARHGAP15, ARHGAP22, ARHGAP25, ARHGAP45, ARHGAP9, ARHGDIB, ARRB1, ARRB2, ARRDC4, ARTN, ASGR1, ASGR2, ASPM, ATG10, ATG12, ATG16L1, ATG5, ATG7, ATM, ATP8B4, AURKA, AURKB, AVP, AVPR1A, AVPR1B, AVPR2, AZGP1, AZU1, B2M, B3GAT1, B3GNT5, BACH2, BANK1, BARX2, BASP1, BATF, BATF2, BATF3, BAX, BCAP31, BCL10, BCL11A, BCL11B, BCL2, BCL2A1, BCL2L11, BCL3, BCL6, BCL7A, BCOR, BDNF, BECN1, BEND5, BFSP1, BHLHE41, BICDL1, BID, BIN2, BIRC3, BIRC5, BLK, BLNK, BMP1, BMP10, BMP15, BMP2, BMP2K, BMP3, BMP4, BMP5, BMP6, BMP7, BMP8A, BMP8B, BMPR1A, BMPR1B, BMPR2, BPGM, BPHL, BPI, BPIFA1, BPIFA2, BPIFA3, BPIFB1, BPIFB2, BPIFB3, BPIFB4, BPIFB6, BPIFC, BRAF, BRD8, BRSK2, BST1, BST2, BTC, BTK, BTLA, BTNL8, BUB1, BUB1B, C1QA, C1QB, C1QBP, C1R, C1S, C1orf162, C1orf54, C2, C3, C3AR1, C4A, C4B, C4BPA, C5, C5AR1, C5AR2, C6, C7, C8A, C8B, C8G, C9, CA8, CACNA2D3, CACYBP, CALCA, CALCB, CALCR, CALCRL, CALHM6, CALR, CAMK4, CAMP, CANX, CAPG, CARD11, CARD9, CASP1, CASP10, CASP2, CASP3, CASP5, CASP8, CAT, CBL, CBLB, CBLC, CCDC102B, CCK, CCL1, CCL11, CCL13, CCL14, CCL15, CCL16, CCL17, CCL18, CCL19, CCL2, CCL20, CCL21, CCL22, CCL23, CCL24, CCL25, CCL26, CCL27, CCL28, CCL3, CCL3L3, CCL4, CCL4L1, CCL5, CCL7, CCL8, CCNA2, CCNB1, CCNB2, CCND2, CCND3, CCNE2, CCR1, CCR10, CCR2, CCR3, CCR4, CCR5, CCR6, CCR7, CCR8, CCR9, CCRL2, CD14, CD160, CD163, CD164, CD180, CD19, CD1A, CD1B, CD1C, CD1D, CD1E, CD2, CD200, CD209, CD22, CD226, CD24, CD244, CD247, CD27, CD274, CD276, CD28, CD300A, CD300LF, CD320, CD33, CD34, CD36, CD37, CD38, CD3D, CD3E, CD3G, CD4, CD40, CD40LG, CD44, CD46, CD48, CD5, CD52, CD53, CD55, CD58, CD59, CD6, CD68, CD69, CD7, CD70, CD72, CD74, CD79A, CD79B, CD80, CD81, CD82, CD83, CD86, CD8A, CD8B, CD9, CD93, CD96, CDA, CDC20, CDC25A, CDC42, CDC6, CDCA2, CDCA3, CDCA5, CDCA7, CDCA8, CDH1, CDH12, CDH5, CDHR1, CDK1, CDK4, CDK6, CDKN1A, CDKN3, CDNF, CDR2, CDT1, CEACAM1, CEACAM3, CEACAM6, CEACAM8, CEBPB, CELA1, CENPA, CENPE, CENPF, CENPL, CEP19, CEP55, CER1, CETP, CFB, CFD, CFH, CFI, CFLAR, CFP, CGA, CGB2, CGB5, CGB7, CGB8, CHGA, CHGB, CHI3L1, CHI3L2, CHIT1, CHP1, CHP2, CHRM3, CHST15, CHST7, CHUK, CIITA, CISH, CKLF, CKS1B, CLC, CLCF1, CLDN4, CLEC10A, CLEC11A, CLEC12A, CLEC2D, CLEC4A, CLEC4E, CLEC4M, CLEC5A, CLEC6A, CLEC7A, CLIC2, CLU, CMA1, CMKLR1, CMKLR2, CMPK2, CMTM1, CMTM2, CMTM3, CMTM4, CMTM5, CMTM6, CMTM7, CMTM8, CNTF, CNTFR, COL8A2, COLEC10, COLEC12, COLQ, CORO1A, CORT, CPA3, CPNE5, CPNE8, CPVL, CR1, CR2, CRABP1, CRABP2, CRADD, CREB1, CREB5, CREM, CRH, CRHR1, CRHR2, CRIM1, CRIPTO, CRIPTO3, CRISP3, CRLF1, CRLF3, CRP, CRTAM, CRYBB1, CSF1, CSF1R, CSF2, CSF2RB, CSF3, CSF3R, CSH1, CSH2, CSHL1, CSK, CSPG5, CSRP1, CST4, CST7, CTF1, CTLA4, CTNNB1, CTSB, CTSC, CTSD, CTSE, CTSG, CTSL, CTSS, CTSW, CUL9, CX3CL1, CX3CR1, CXCL1, CXCL10, CXCL11, CXCL12, CXCL13, CXCL14, CXCL16, CXCL17, CXCL2, CXCL3, CXCL5, CXCL6, CXCL8, CXCL9, CXCR1, CXCR2, CXCR3, CXCR4, CXCR5, CXCR6, CYBB, CYLD, CYP27A1, CYP27B1, CYSLTR1, CYSLTR2, CYTH4, CYTIP, DACH1, DAPK1, DAPK2, DAXX, DCD, DCK, DCSTAMP, DDX17, DDX60, DEFA3, DEFA4, DEFA5, DEFA6, DEFB1, DEFB103A, DEFB103B, DEFB104A, DEFB105B, DEFB106A, DEFB107B, DEFB108B, DEFB112, DEFB115, DEFB116, DEFB118, DEFB119, DEFB121, DEFB123, DEFB124, DEFB125, DEFB126, DEFB127, DEFB128, DEFB129, DEFB132, DEFB134, DEFB135, DEFB136, DEFB4A, DENND2D, DENND5A, DENND5B, DEPDC1, DEPDC1B, DEPDC5, DES, DGKA, DHRS11, DHX58, DKK1, DLGAP5, DLL4, DMBT1, DMXL2, DOCK10, DOCK2, DOCK8, DOK3, DONSON, DPEP2, DPP4, DPYD, DSC1, DTL, DTX3L, DUOX1, DUOX2, DUSP2, DUSP4, DYSF, E2F8, EAF2, EBF1, EBI3, ECD, ECT2, EDN1, EDN2, EDN3, EDNRA, EDNRB, EED, EEF1A1, EEF1B2, EEF1D, EEF1G, EFNA5, EGF, EGFR, EGR1, EGR2, EIF2AK2, EIF3D, EIF3E, EIF3F, EIF3G, EIF3H, EIF3K, ELANE, ELAPOR1, ELAVL1, ELN, ELOVL6, ELP1, EMILIN2, ENDOU, ENG, ENPP5, ENTPD1, EOMES, EPB41, EPGN, EPHA1, EPN2, EPO, EPOR, EPPIN, EPSTI1, ERAP1, ERAP2, EREG, ESM1, ESR1, ESR2, ESRRA, ESRRB, ESRRG, ETS1, ETV3, EVI2A, EVI2B, EZH2, F13A1, F2R, F2RL1, FABP12, FABP2, FABP3, FABP4, FABP5, FABP6, FABP7, FABP9, FADD, FAM124B, FAM174B, FAM3B, FAM3C, FAM3D, FANCI, FAS, FASLG, FAU, FBP1, FBXL8, FBXO5, FBXO6, FCAR, FCER1A, FCER1G, FCER2, FCGBP, FCGR1A, FCGR2A, FCGR2B, FCGR2C, FCGR3A, FCGR3B, FCGRT, FCMR, FCN1, FCN2, FCRL1, FCRL2, FCRL3, FCRL5, FCRLA, FES, FFAR2, FGA, FGD4, FGF1, FGF10, FGF11, FGF12, FGF13, FGF14, FGF16, FGF17, FGF18, FGF19, FGF2, FGF20, FGF21, FGF22, FGF23, FGF3, FGF4, FGF5, FGF6, FGF7, FGF8, FGF9, FGFR1, FGFR2, FGFR3, FGFR4, FGFRL1, FGL2, FGR, FIGNL2, FKBP5, FLI1, FLT1, FLT3, FLT3LG, FLT4, FLVCR2, FN1, FOS, FOSB, FOXM1, FOXP3, FPR1, FPR2, FPR3, FRK, FRMD4A, FRMD8, FSHB, FSHR, FURIN, FYB1, FYN, FZD2, FZD3, G6PD, GAB3, GAL, GAL3ST4, GALP, GALR1, GALR2, GALR3, GAPDH, GASK1B, GAST, GATA3, GBP1, GBP2, GBP4, GBP5, GCA, GCG, GCGR, GDF10, GDF11, GDF15, GDF2, GDF3, GDF5, GDF6, GDF7, GDF9, GDNF, GFAP, GFI1, GGT5, GH1, GH2, GHR, GHRH, GHRHR, GHRL, GHSR, GIMAP1, GIMAP2, GIMAP4, GIMAP5, GIMAP6, GIMAP7, GINS1, GINS2, GIP, GIPR, GKN1, GLP1R, GLP2R, GLT1D1, GMFB, GMFG, GMNN, GNAI1, GNG2, GNG7, GNLY, GNRH1, GNRH2, GNRHR, GNS, GPC4, GPER1, GPHA2, GPHB5, GPI, GPNMB, GPR132, GPR17, GPR171, GPR18, GPR183, GPR19, GPR25, GPR32, GPR33, GPR65, GRAP2, GRB2, GREM1, GREM2, GRN, GRP, GSK3B, GUCA2A, GUSB, GYPE, GZMA, GZMB, GZMH, GZMK, GZMM, H2AC8, HAL, HAMP, HAVCR2, HBEGF, HCK, HCST, HDAC1, HDC, HDGF, HELZ2, HERC5, HERC6, HESX1, HFE, HGF, HHEX, HIC1, HIP1, HJURP, HK3, HMGB1, HMGB3, HMMR, HMOX1, HNF4A, HNF4G, HNMT, HOXA1, HPGDS, HPRT1, HPSE, HRAS, HRG, HRH1, HSH2D, HSP90AA1, HSP90AB1, HSPA1A, HSPA1B, HSPA1L, HSPA2, HSPA4, HSPA5, HSPA6, HSPA8, HTN1, HTN3, HTR1A, HTR2B, HTR3A, HTR3B, HTR3C, HTR3D, HTR3E, HVCN1, IAPP, ICA1, ICAM1, ICAM2, ICAM3, ICAM5, ICOS, IDO1, IFI16, IFI30, IFI35, IFI44, IFI44L, IFI6, IFIH1, IFIT1, IFIT2, IFIT3, IFIT5, IFITM1, IFITM2, IFNA1, IFNA10, IFNA13, IFNA14, IFNA16, IFNA17, IFNA2, IFNA21, IFNA4, IFNA5, IFNA6, IFNAR1, IFNAR2, IFNB1, IFNE, IFNG, IFNGR1, IFNGR2, IFNK, IFNL1, IFNL2, IFNL3, IFNLR1, IFNW1, IGF1, IGF1R, IGF2, IGF2R, IGL, IGSF6, IKBKB, IKBKE, IKBKG, IKZF1, IKZF2, IKZF3, IL10, IL10RA, IL10RB, IL11, IL11RA, IL12A, IL12B, IL12RB1, IL13, IL13RA1, IL13RA2, IL15, IL15RA, IL16, IL17A, IL17B, IL17C, IL17D, IL17F, IL17RA, IL17RB, IL17RC, IL17RD, IL17RE, IL18, IL18R1, IL18RAP, IL19, IL1A, IL1B, IL1R1, IL1R2, IL1RAP, IL1RN, IL2, IL20, IL20RA, IL20RB, IL21, IL21R, IL22, IL22RA1, IL22RA2, IL23A, IL23R, IL24, IL25, IL26, IL27, IL27RA, IL2RA, IL2RB, IL2RG, IL3, IL31, IL31RA, IL32, IL33, IL33R, IL34, IL36A, IL36B, IL36G, IL36R, IL36RN, IL37, IL38, IL4, IL4R, IL5, IL5RA, IL6, IL6R, IL6ST, IL7, IL7R, IL9, ILF3, ILK, INHA, INHBA, INHBB, INHBC, INHBE, INKA2, INPP5D, INS, INSL3, INSL4, INSL5, INSL6, INSR, IRAG2, IRAK1, IRAK2, IRAK3, IRAK4, IREB2, IRF1, IRF3, IRF4, IRF5, IRF7, IRF8, IRF9, IRGM, ISG15, ISG20, ISG20L2, ITGA2B, ITGA4, ITGA5, ITGA6, ITGAE, ITGAL, ITGAM, ITGAV, ITGAX, ITGB1, ITGB2, ITK, ITLN1, ITLN2, JAG1, JAG2, JAK1, JAK2, JAK3, JAML, JCHAIN, JUN, JUND, KCNA3, KCNE3, KCNG2, KCNH2, KCNJ2, KDR, KIAA0930, KIF11, KIF14, KIF15, KIF18B, KIF20A, KIF2C, KIF4A, KIR2DL1, KIR2DL3, KIR2DL4, KIR2DS4, KIR3DL1, KIR3DL2, KIR3DL3, KIRREL1, KIT, KITLG, KL, KLHL6, KLKB1, KLRB1, KLRC1, KLRC2, KLRC3, KLRC4, KLRD1, KLRF1, KLRF2, KLRG1, KLRG2, KLRK1, KMO, KNG1, KNL1, KRAS, KYNU, LACRT, LAG3, LAIR1, LAIR2, LALBA, LAMP3, LANCL1, LAP3, LAPTM5, LAT, LBP, LCK, LCN1, LCN10, LCN12, LCN15, LCN2, LCN6, LCN8, LCN9, LCNL1, LCP1, LCP2, LEAP2, LECT2, LEF1, LEFTY1, LEFTY2, LEP, LEPR, LGALS3, LGMN, LGR4, LGR5, LGR6, LHB, LHCGR, LIF, LIFR, LILRA1, LILRA2, LILRA4, LILRA5, LILRA6, LILRB1, LILRB2, LILRB3, LILRB4, LILRB5, LIME1, LIMK2, LIMS1, LIPA, LITAF, LMBR1, LMBR1L, LPA, LRP1, LRRC25, LRRK2, LRRN3, LRSAM1, LST1, LTA, LTB, LTB4R, LTB4R2, LTBP1, LTBP2, LTBP3, LTBP4, LTBR, LTC4S, LTF, LY86, LY9, LY96, LYN, LYZ, MAD2L1, MAF, MAG, MAGEA11, MAK, MALT1, MAN1A1, MAN2B1, MANEA, MANF, MANSC1, MAP2K1, MAP2K2, MAP3K13, MAP3K14, MAP3K8, MAP4K1, MAP4K2, MAP4K4, MAP9, MAPK1, MAPK11, MAPK14, MAPK3, MAPK8, MAPKAPK2, MAPT, MARCHF1, MARCHF3, MARCO, MASP1, MASP2, MAST1, MAVS, MBL2, MBP, MC1R, MC2R, MC3R, MC4R, MCHR1, MCHR2, MCL1, MCM10, MCM2, MCM4, MCM6, MDK, MEFV, MELK, MEP1A, MET, METRNL, MFSD1, MGAM, MIA, MICA, MICAL3, MICB, MIF, MKI67, MLN, MLNR, MME, MMP12, MMP25, MMP9, MND1, MNDA, MOB3A, MPEG1, MPL, MPO, MR1, MRC1, MROH7, MS4A1, MS4A2, MS4A3, MS4A4A, MS4A6A, MS4A7, MSC, MSR1, MSTN, MTFR2, MTNR1A, MTNR1B, MUC1, MUC4, MUC5AC, MX1, MX2, MXD1, MYB, MYBL1, MYD88, MYDGF, MYO1F, MZB1, NAALADL1, NACA, NAMPT, NCAM1, NCAPG, NCAPG2, NCF1, NCF2, NCF4, NCK1, NCK2, NCKAP1L, NCOR2, NCR1, NCR2, NCR3, NDC80, NDFIP2, NDP, NDRG1, NEDD4, NEK2, NENF, NEO1, NFAM1, NFAT5, NFATC1, NFATC2, NFATC3, NFATC4, NFE2, NFIL3, NFKB1, NFKB2, NFKBIA, NFKBIB, NFKBIE, NFKBIZ, NFYA, NFYB, NFYC, NGF, NGFR, NIBAN3, NIPSNAP3B, NKG7, NLRC3, NLRP3, NLRX1, NMB, NMBR, NME8, NOD1, NOD2, NODAL, NOS1, NOS2, NOTCH1, NOTCH2, NOX1, NOX3, NOX4, NOX5, NPAS1, NPIPB15, NPL, NPPA, NPPB, NPPC, NPR1, NPR3, NPY, NR0B1, NR0B2, NR1D1, NR1D2, NR1H2, NR1H3, NR1H4, NR1I2, NR1I3, NR2C1, NR2C2, NR2E1, NR2E3, NR2F1, NR2F2, NR2F6, NR3C1, NR3C2, NR4A1, NR4A2, NR4A3, NR5A1, NR5A2, NR6A1, NRAS, NRG1, NRG2, NRG3, NRG4, NRP1, NRP2, NRTN, NT5E, NTF3, NTF4, NTN3, NTRK1, NTS, NUDT6, NUF2, NUSAP1, OAS1, OAS2, OAS3, OASL, OAZ1, OBP2A, OBP2B, OGFR, OGN, OIP5, OLR1, OPRD1, OPRK1, OPRL1, OPRM1, ORC1, ORM1, ORM2, OSGIN1, OSM, OSMR, OSTN, OXT, OXTR, P2RX1, P2RX5, P2RY10, P2RY13, P2RY14, P2RY2, PADI2, PADI4, PAEP, PAK1, PAK2, PAK3, PAK4, PAQR5, PARP10, PARP12, PARP14, PARP9, PARPBP, PARVG, PASK, PAX5, PAX7, PBK, PBX4, PBXIP1, PCDHA5, PCLAF, PCNA, PCSK1, PCSK2, PCSK5, PDCD1, PDCD1LG2, PDCD2, PDE4B, PDE4D, PDE6C, PDF, PDGFA, PDGFB, PDGFC, PDGFD, PDGFRA, PDGFRB, PDGFRL, PDIA2, PDIA3, PDK1, PDYN, PECAM1, PENK, PF4, PF4V1, PFDN5, PGAP1, PGC, PGF, PGGHG, PGLYRP1, PGLYRP2, PGLYRP3, PGLYRP4, PGR, PGRMC2, PHC2, PHF11, PHF21A, PI15, PI3, PIGR, PIK3CA, PIK3CB, PIK3CD, PIK3CG, PIK3IP1, PIK3R1, PIK3R3, PIK3R5, PILRA, PKD2L2, PLA1A, PLA2G2A, PLA2G2E, PLA2G7, PLAAT4, PLAU, PLAUR, PLCG1, PLCG2, PLCH2, PLCXD2, PLEKHF1, PLEKHG3, PLEKHO2, PLK4, PLSCR1, PLTP, PLXDC2, PLXNA1, PLXNA2, PLXNA3, PLXNA4, PLXNB1, PLXNB2, PLXNB3, PLXNC1, PLXND1, PMCH, PML, PMP2, PNOC, POLE2, POLQ, POLR1B, POLR1G, POLR2A, POMC, POU2AF1, POU2F2, PPARA, PPARD, PPARG, PPBP, PPFIBP1, PPIA, PPP3CA, PPP3CB, PPP3CC, PPP3R1, PPP3R2, PPP4C, PPY, PRAM1, PRDM1, PRDX1, PRDX2, PREX1, PRF1, PRG2, PRKCA, PRKCB, PRKCD, PRKCG, PRKCH, PRKCQ, PRKX, PRL, PRLH, PRLHR, PRLR, PROC, PROCR, PROK1, PROK2, PRR5L, PRSS33, PRTN3, PSAP, PSG2, PSMB10, PSMB5, PSMB7, PSMB8, PSMB9, PSMC1, PSMC2, PSMC3, PSMC4, PSMC5, PSMC6, PSMD1, PSMD10, PSMD11, PSMD13, PSMD14, PSMD2, PSMD3, PSMD4, PSMD5, PSMD6, PSMD7, PSMD8, PSME1, PSME2, PSME3, PSPN, PSTPIP1, PTAFR, PTGDR, PTGDR2, PTGDS, PTGER1, PTGER2, PTGER3, PTGER4, PTGFR, PTGIR, PTGS2, PTH, PTH1R, PTH2, PTH2R, PTHLH, PTK2, PTK2B, PTN, PTPN11, PTPN2, PTPN22, PTPN6, PTPRC, PTPRG, PTTG1, PTX3, PVRIG, PYCARD, PYGL, PYHIN1, PYY, QPCT, QRFP, R3HDML, RAB27B, RAB30, RABEP1, RABEP2, RAC1, RAC2, RAC3, RACGAP1, RACK1, RAD51, RAD51AP1, RADX, RAET1E, RAET1G, RAET1L, RAF1, RAG1, RAG2, RALB, RALGPS2, RARA, RARB, RARG, RASA3, RASGEF1A, RASGRP1, RASGRP2, RASGRP3, RASSF4, RASSF5, RBP1, RBP2, RBP4, RBP5, RBP7, RCAN3, RCSD1, REG1A, REG3G, RELA, RELB, REN, RENBP, REPS2, RETN, RETNLB, RFX5, RFXANK, RFXAP, RGS1, RGS13, RGS18, RHOA, RHOG, RHOH, RIGI, RIPOR2, RLN1, RLN2, RLN3, RNASE2, RNASE3, RNASE6, RNASE7, RNASEL, RNF149, RNF213, ROBO1, ROBO2, ROBO3, RORA, RORB, RORC, RPL10, RPL10L, RPL11, RPL12, RPL13, RPL13A, RPL14, RPL15, RPL17, RPL18, RPL18A, RPL19, RPL21, RPL22, RPL23, RPL23A, RPL24, RPL27, RPL27A, RPL28, RPL29, RPL3, RPL30, RPL31, RPL32, RPL34, RPL35, RPL35A, RPL36A, RPL37, RPL37A, RPL38, RPL39, RPL4, RPL5, RPL6, RPL7, RPL7A, RPL8, RPL9, RPLP0, RPLP2, RPS10, RPS11, RPS13, RPS14, RPS15, RPS15A, RPS16, RPS17, RPS18, RPS19, RPS2, RPS20, RPS21, RPS23, RPS25, RPS27A, RPS28, RPS29, RPS3, RPS3A, RPS5, RPS6, RPS7, RPS8, RPS9, RPSA, RRM1, RRM2, RRP12, RRP9, RSAD2, RTP4, RTRAF, RUBCNL, RUMY3, RUNX1, RXFP1, RXFP2, RXFP3, RXRA, RXRB, RXRG, RYR1, S100A1, S100A10, S100A11, S100A12, S100A13, S100A14, S100A16, S100A2, S100A3, S100A5, S100A6, S100A7, S100A7A, S100A8, S100A9, S100B, S100G, S100P, S100Z, S1PR1, S1PR2, S1PR4, S1PR5, SAA1, SAA2, SAMD3, SAMD9, SAMD9L, SAMSN1, SASH3, SBDS, SCG2, SCGB3A1, SCML4, SCN9A, SCPEP1, SCT, SCTR, SDC1, SDC2, SDC3, SDC4, SDHA, SEC31B, SECTM1, SELE, SELL, SELPLG, SEMA3A, SEMA3B, SEMA3C, SEMA3D, SEMA3E, SEMA3F, SEMA3G, SEMA4A, SEMA4B, SEMA4C, SEMA4D, SEMA4F, SEMA4G, SEMA5A, SEMA5B, SEMA6A, SEMA6B, SEMA6C, SEMA6D, SEMA7A, SEMG1, SEMG2, SEPTIN5, SEPTIN8, SERGEF, SERPINA1, SERPIND1, SERPING1, SFTPA1, SFTPA2, SFTPD, SH2D1A, SH2D1B, SH3BP2, SHC1, SHC2, SHC3, SHC4, SHCBP1, SHFL, SHISA5, SIGIRR, SIGLEC1, SIGLEC10, SIK1, SIRPG, SIT1, SKA1, SKAP1, SKI, SKIC2, SLA, SLAMF1, SLAMF6, SLAMF7, SLAMF8, SLC10A2, SLC11A1, SLC12A1, SLC12A8, SLC15A2, SLC15A3, SLC22A17, SLC25A37, SLC29A3, SLC2A1, SLC2A6, SLC31A2, SLC40A1, SLC7A10, SLC7A7, SLCO2B1, SLCO4C1, SLCO5A1, SLIT1, SLIT2, SLPI, SLURP1, SMAD3, SMAD5, SMC2, SMPD3, SMPDL3B, SNRPD2, SNX10, SNX22, SOCS1, SOCS3, SOD1, SORT1, SOS1, SOS2, SP1, SP140, SPAG11A, SPAG11B, SPAG4, SPC25, SPI1, SPIB, SPINK5, SPOCK2, SPP1, SRC, SSH2, SST, SSTR1, SSTR2, SSTR5, SSX1, ST3GAL6, ST6GALNAC4, ST8SIA1, STAB2, STAP1, STAT1, STAT2, STAT3, STAT4, STAT5A, STAT5B, STAT6, STC1, STC2, STEAP4, STIL, STING1, STMN1, STXBP6, STYK1, SYK, SYTL1, SYTL2, SYTL3, TAC1, TACR1, TAGAP, TAL1, TANK, TAP1, TAP2, TAPBP, TAPBPL, TBC1D10C, TBC1D4, TBC1D8, TBK1, TBP, TBX21, TBXAS1, TCF19, TCF4, TCF7, TCF7L2, TCHHL1, TCL1A, TEC, TEK, TENT5C, TEP1, TFEC, TFR2, TFRC, TG, TGFA, TGFB1, TGFB2, TGFB3, TGFBI, TGFBR1, TGFBR2, TGFBR3, TGM5, THBD, THBS1, THEMIS2, THPO, THRA, THRB, THY1, TICAM1, TIE1, TIGIT, TIMP2, TINAGL1, TIRAP, TK1, TK2, TLR1, TLR10, TLR2, TLR3, TLR4, TLR5, TLR7, TLR8, TLR9, TM6SF1, TMEM140, TMEM154, TMEM156, TMEM255A, TMPRSS6, TMSB10, TMSB15A, TMSB4X, TMSB4Y, TNC, TNF, TNFAIP2, TNFAIP3, TNFAIP6, TNFRSF10A, TNFRSF10B, TNFRSF10C, TNFRSF10D, TNFRSF11A, TNFRSF11B, TNFRSF12A, TNFRSF13B, TNFRSF13C, TNFRSF14, TNFRSF17, TNFRSF18, TNFRSF19, TNFRSF1A, TNFRSF1B, TNFRSF21, TNFRSF25, TNFRSF4, TNFRSF8, TNFRSF9, TNFSF10, TNFSF11, TNFSF12, TNFSF13, TNFSF13B, TNFSF14, TNFSF15, TNFSF18, TNFSF4, TNFSF8, TNFSF9, TNIP3, TOLLIP, TOP2A, TOP6BL, TOR2A, TP53, TPM2, TPP1, TPSAB1, TPT1, TPX2, TRAF1, TRAF2, TRAF3, TRAF3IP3, TRAF4, TRAF5, TRAF6, TRAFD1, TRAT1, TREM1, TREM2, TREML2, TRH, TRHR, TRIB2, TRIM21, TRIM22, TRIM27, TRIM5, TRIP13, TRPC4AP, TRPM4, TRPM6, TRPV2, TSHB, TSHR, TSHZ2, TSLP, TTC38, TTK, TUBB, TXK, TXLNA, TXNDC5, TYK2, TYMP, TYMS, TYR, TYROBP, UBASH3A, UBE2C, UBE2L3, UBE2L6, UBR1, UBXN1, UCN, UCN2, UCN3, UGT1A8, UGT2B17, UHRF1, ULBP1, ULBP2, ULBP3, UMODL1, UNC93B1, UPK3A, UPP1, USP18, USP6NL, UTS2, UTS2B, UXT, VAV1, VAV2, VAV3, VCAM1, VCAN, VDR, VEGFA, VEGFB, VEGFC, VGF, VILL, VIM, VIP, VIPR1, VIPR2, VNN1, VNN2, VPREB3, VSIG4, VSIR, VTN, WFDC2, WFIKKN1, WNT5A, WNT5B, WNT7A, XAF1, XCL1, XCL2, XCR1, ZAP70, ZBP1, ZBTB10, ZBTB16, ZBTB32, ZC3H12D, ZC3HAV1, ZC3HAV1L, ZEB1, ZFP36L2, ZNF101, ZNF135, ZNF165, ZNF222, ZNF324, ZNF442, ZNF528, ZNF595, ZNFX1, ZWILCH, ZWINT, ZYX
